Paper: PMC11496629
Source: Rummagene, which extracts columns of genes from supplementary tables. Genes are given as human symbols even where the study used another organism, and not in the table's order.

Column: 41467_2024_53569_MOESM1_ESM.pdf-45-id
Genes (23): AHSG, VTN, ALB, APOH, GC, APOA4, FGB, FGG, ORM1, HPX, APOC3, A2M, APOC1, SERPINA1, FGA, APOD, C3, HP, TF, APOA2, APOE, APOC2, APOA1

Column: 41467_2024_53569_MOESM1_ESM.pdf-46-Unnamed_0
Genes (20): SERPINA3, C1QB, CP, SERPINC1, PLG, C4BPA, HBA1, CRP, ORM2, A1BG, CFB, PF4, CFH, TTR, C4B, KNG1, ITIH2, HBB, APOB, F2
